Paper: PMC6718423
Gene lists read by software from the paper's tables and supplementary files (Rummagene). Names were converted to human gene symbols, whatever the organism studied; row order is not kept.

Column: 41389_2019_156_MOESM2_ESM.doc-0-Gene_Symbol; 41389_2019_156_MOESM1_ESM.doc-0-Gene_Symbol
Caption: Supplementary Information
Genes (12): DLK1 GLI2 GLI3 IGF2 LEFTY1 MEST NNAT PEG10 PEG3 PITX2 SOX11 SOX8
